Source: Rummagene, which extracts columns of genes from supplementary tables. Genes are given as human symbols even where the study used another organism, and not in the table's order.

Genes (5): BAG6, C6orf47, CLIC1, GPANK1, PRB3
Column: 41419_2018_1114_MOESM5_ESM.xlsx-Sheet1-Unnamed_4
Caption: MEF (3,486 DEGs with 1,382 upregulated and 2,104 downregulated) (Fig. 6a and Supplementary Table **S1**)  Supplementary Table S1

Paper: PMC6202407
